Paper: PMC8209500
Gene lists read by software from the paper's tables and supplementary files (Rummagene). Names were converted to human gene symbols, whatever the organism studied; row order is not kept.

Column: Table_3.XLSX-cell_type-specific_events-gene_name
Caption: Click here for additional data file
Genes (167): RUVBL2, WDR1, AP1G2, MRS2, COMMD10, DPY30, CD300A, ZFX, ITPR2, FAM135A, NIPA2, TXNL4A, STK11, YTHDC1, LRBA, SEC24B, NUMA1, CREBBP, STRAP, ZKSCAN1, RBM25, SND1, RPRD1B, ITM2B, UBE2Q2, CAST, PPP1CA, DAP3, ALS2, TBCA, MTDH, SAP30BP, ATF1, ACTR2, PTPN2, ANKRD13D, GPR75-ASB3, PIK3C3, ARID2, REEP5, RPL37, PLEKHA3, SENP6, INTS7, AP1G1, PNISR, PDZD8, PPP6C, DYM, PARP1, BTG3, TMEM106B, RNMT, PPP6R3, SMC4, UBE2W, MAP1S, RNF19A, MYL6, VPS53, TRIM59, PPP3CB, MEFV, ZEB2, FAM193A, CREB1, PPIG, PLEKHM1, NFYC, SNAP23, LTN1, PLCB2, SETD5, HAUS1, BIVM, DHX34, FYRD1, RNF10, PSMA2, JMJD7-PLA2G4B, CLTA, CIZ1, POMZP3, NSD2, ATP5F1B, HIPK3, ATP8B4, ENO3, SP4, PON2, CHMP2B, CTSB, MTMR14, CACNA1C, BCLAF1, JARID2, DGKA, SYT7, ITSN2, ILF3, CWC25, NVL, FMNL1, RAP1GDS1, RTRAF, RFC2, PUS1, SEC11A, CDC42, PTBP2, SFSWAP, RIOX2, SEC24C, RSRC2, LZTR1, YBX3, DCPH1, CYP20A1, KDM4C, YBX1, VAPA, DOP1A, OSBPL9, JMJD1C, CCDC88A, UHRF2, DDX23, NR2C2, CNOT2, CEP290, EVL, SACM1L, NCBP1, STX5, SDHC, PRKCE, SLC25A30, FRA10AC1, MTHFD2L, LUC7L3, G3BP2, OSBPL3, NAIP, ETV5, RPS13, PACRGL, EEF1AKMT2, PUM2, MIER1, ASCC2, POLA1, SH3BP5L, RAN, FYB1, TRAPPC10, DTX3L, ATP6V0D1, CASP8, R3HCC1L, YJU2B, FAM13B, UBE2S, TENT2, DNAJC2, PAIP2, PCYT2, ZNF148
